Paper: PMC8459832
Gene lists read by software from the paper's tables and supplementary files (Rummagene). Names were converted to human gene symbols, whatever the organism studied; row order is not kept.

Column: fimmu-12-732775.nxml--Suppressor
Caption: with those of many other endogenous LINE-1 suppressors, target the formation/function of LINE-1 RNP (**Table 1**)  Targets of endogenous LINE-1 suppressors in human cellsADAR1APOBEC3 proteinsMOV10SAMHD1TREX1TRIM5αZAP
Genes (5): ADAR, MOV10, SAMHD1, TREX1, ZC3HAV1
